Paper: PMC7767451
Source: Rummagene, which extracts columns of genes from supplementary tables. Genes are given as human symbols even where the study used another organism, and not in the table's order.

Column: ijms-21-09769.nxml--TLR
Caption: suggested that certain innate immune stimuli affect pigment production and the transport of melanosomes (**Table 1**)  Toll-like receptors (TLR) expression in melanocytes and the effect of each ligand on melanogenesisProteinTLR1TLR2TLR3TLR4TLR5TLR6TLR7TLR8TLR9
Genes (9): TLR9 TLR7 TLR3 TLR8 TLR2 TLR4 TLR1 TLR6 TLR5
